Source: Rummagene, which extracts columns of genes from supplementary tables. Genes are given as human symbols even where the study used another organism, and not in the table's order.

Genes (778): A1CF, AACS, AADAC, AADAT, AAK1, AARS1, AASS, ABCD3, ABHD14B, ABR, ACAD11, ACAD9, ACADL, ACADM, ACADS, ACADSB, ACADVL, ACAT1, ACO1, ACOT12, ACOX1, ACSL1, ACSM1, ACSM3, ACSM5, ACSS1, ACSS2, ACTN4, ACTR1A, ACY1, ACY3, ADAR, ADD1, ADH1A, AGL, AGO1, AGRN, AGXT2, AHCY, AHCYL1, AHNAK, AHNAK2, AIFM1, AK4, AKAP1, AKAP12, AKAP8, AKR1A1, ALDH1A1, ALDH1L1, ALDH2, ALDH3A2, ALDH4A1, ALDH5A1, ALDH6A1, ALDH7A1, ALDH8A1, ALDH9A1, ALDOB, ALDOC, AMACR, AMBP, ANK2, ANP32A, ANP32B, ANPEP, ANXA1, ANXA11, ANXA2, ANXA3, ANXA4, ANXA5, AP2A1, AP2A2, AP2B1, AP2M1, AP3B1, APEH, API5, APOA1, APOA4, AS3MT, ASL, ASPH, ASS1, ATL3, ATP1A1, ATP1A2, ATP1A3, ATP2B1, ATP6V1C1, ATXN10, BAG6, BCAM, BCLAF1, BDH2, BICC1, BLVRB, BPHL, BPNT1, C3, C4B, C9, CAB39, CACNA2D1, CADPS, CALD1, CALM1, CALU, CAMK2A, CAND1, CAPZA2, CASR, CAST, CAT, CAVIN1, CAVIN2, CCDC186, CCS, CD36, CD47, CDC42BPA, CDH16, CELF2, CFDP1, CFL1, CGNL1, CHDH, CHERP, CKAP5, CKB, CLIP2, CLTB, CLTC, CLU, CMBL, CNBP, CNDP2, CNN2, CNOT4, COBLL1, COL12A1, COL14A1, COL15A1, COL18A1, COL1A2, COL2A1, COL4A2, COL4A3, COL5A3, COL6A1, COL6A2, COL6A3, COL6A5, COL6A6, COL7A1, CORO1A, CPEB3, CPEB4, CPN2, CPNE3, CPSF2, CPSF6, CPT1A, CPT2, CRAT, CROT, CRYL1, CRYZ, CSAD, CSDE1, CTH, CTNNA1, CTNND1, CUBN, CYB5A, CYP4B1, CYRIB, DAB2, DAG1, DAP3, DAZAP1, DBN1, DBT, DCN, DDOST, DDX19A, DDX39A, DDX39B, DDX42, DDX46, DES, DICER1, DLAT, DLD, DMGDH, DNAJC13, DNM1, DNM1L, DNM2, DOCK1, DPEP1, DPT, DPYS, DPYSL2, DYSF, DZIP3, ECHS1, ECM1, EDC4, EEF1A1, EEF1G, EEFSEC, EHD3, EHD4, EHHADH, EIF3C, EIF4A2, EIF4A3, EIF4ENIF1, ELAVL1, ELAVL2, ELAVL3, ELAVL4, EMILIN1, ENO3, ENPEP, ENTPD5, EPB41, EPB41L1, EPB41L3, EPHX2, ESRP1, ESRP2, ETFA, ETFB, ETFDH, EWSR1, EZR, F2, FABP4, FAH, FARP1, FASTKD2, FBLN1, FBN1, FBP1, FGA, FGB, FGG, FGGY, FHOD1, FLNA, FLNB, FMO1, FMO5, FN1, FNBP1, FNDC3A, FNDC3B, FRAS1, FREM2, FRYL, FTH1, FUS, GAK, GALM, GCC2, GCDH, GCLC, GCLM, GDA, GDI1, GFM1, GFM2, GGT1, GIMAP4, GK, GLS, GLUL, GLYAT, GLYCTK, GNAO1, GOLGA4, GOT1, GPD1, GPT, GPX3, GRHPR, GRIPAP1, GRSF1, GSN, GSR, GSS, GSTZ1, GUCY1B1, GYG1, GYS2, H1-0, H1-5, H2AX, H6PD, HAAO, HABP4, HADH, HADHA, HDLBP, HECTD1, HELZ, HGD, HIBCH, HIP1R, HK1, HMGB1, HMGN5, HNRNPA1, HNRNPD, HNRNPF, HNRNPH3, HNRNPLL, HNRNPR, HOOK3, HPX, HSD17B11, HSD17B4, HSP90AB1, HSPA12A, HSPA4, HSPA4L, HSPA9, HSPD1, HSPG2, HSPH1, HTATSF1, HUWE1, HYKK, IBTK, ICAM1, IDH1, IDH2, IDH3A, IDH3B, IFIH1, IGBP1, IGF2BP2, IMPA1, INA, INMT, INPPL1, IPO5, IPO7, IPO9, IQGAP1, IQSEC1, IREB2, ISOC1, ITGA1, ITGA3, ITGB1, ITIH1, ITIH2, ITIH4, ITIH5, ITPR1, ITPRID2, IVD, KANK2, KARS1, KHDRBS1, KHK, KIF13B, KIF1C, KIF21A, KLC4, KMO, KNG1, KPNA3, LACTB2, LAMA4, LAMA5, LAMB1, LAMB2, LAMC1, LAMP2, LAP3, LARP4, LCP1, LDHD, LIFR, LIMA1, LMAN1, LMNA, LMNB1, LMNB2, LPP, LRBA, LRP1, LRP2, LRPAP1, LRPPRC, LRRFIP1, LRRK2, LTBP1, LUM, LYPLA1, MAGED1, MANF, MAP1A, MAP1B, MAP2, MAP2K1, MAP4, MAPK1, MAPRE3, MAPT, MARF1, MATR3, MBNL2, MCCC1, MCCC2, ME1, MEP1A, MEP1B, MFAP1, MIA2, MINK1, MIOX, MLEC, MMRN2, MMUT, MOV10, MRPL1, MRPL11, MRPL12, MRPL13, MRPL19, MRPL28, MRPL37, MRPL44, MRPS10, MRPS2, MRPS22, MRPS23, MRPS27, MRPS35, MRPS5, MSN, MSRA, MTHFD1, MTPAP, MYEF2, MYH10, MYH11, MYH9, MYL6, MYLK, MYO1C, MYO1D, MYO6, MYOF, NBEA, NCAM1, NCDN, NCKAP1, NDRG1, NDRG2, NDRG3, NDUFV3, NEFH, NEFL, NEFM, NES, NFS1, NIBAN1, NID1, NID2, NOA1, NONO, NOVA1, NOVA2, NPEPPS, NPNT, NSF, NSFL1C, NUCKS1, NUCLEOLIN, NUDT19, OASL, OGDH, OLA1, OPLAH, OSBPL8, OTUB1, OTUD4, OXCT1, P4HB, PACS1, PACSIN2, PAH, PALM, PAN3, PAPSS2, PARVA, PATL1, PCBD1, PCBP2, PCCA, PCCB, PCK1, PDE2A, PDGFRB, PDHA1, PDXK, PDZK1, PECR, PFKL, PGM2, PIPOX, PKM, PKN1, PKN2, PKP1, PLEC, PLP1, PLS1, PLVAP, PNPT1, PODXL, POF1B, POLRMT, POR, POSTN, PPA2, PPCS, PPIB, PPID, PPL, PPP1R7, PPP2R1A, PPP5C, PRDX5, PRELP, PREPL, PRODH, PRPF40A, PRRC2B, PSMA6, PSPC1, PTBP1, PTBP2, PTBP3, PTCD1, PTCD2, PTCD3, PTER, PTGR3, PUM1, PUM2, PURA, PURG, PXDN, PYGB, PZP, QDPR, QKI, R3HDM1, R3HDM2, RAB10, RAB2A, RAB3GAP1, RAB3GAP2, RABEP1, RAI14, RANGAP1, RAP1GDS1, RARS2, RB1CC1, RBBP6, RBM12, RBM15, RBM25, RBM46, RBM47, RBMS1, RBMS2, RBPMS2, RC3H1, RC3H2, RDX, RIGI, RIPK1, RNF214, ROCK2, RPL13, RPL13A, RPL18, RPL18A, RPL19, RPL23A, RPL4, RPL8, RPN1, RPS2, RPS6, RPS8, RPUSD4, RRBP1, RTN1, RTN3, RTN4, RUFY3, S100A14, SAFB, SAMD9L, SARDH, SCIN, SCRN2, SDHA, SEC14L2, SEC61A1, SECISBP2L, SEPHS2, SEPTIN11, SEPTIN7, SERBP1, SERPINF2, SERPINH1, SET, SF3B4, SFN, SFPQ, SHMT1, SHTN1, SIGIRR, SLC12A1, SLC12A3, SLC12A5, SLC22A6, SLC22A8, SLC25A13, SLC25A4, SLC25A5, SLC27A2, SLC34A1, SLC37A4, SLC3A2, SLIRP, SMC3, SNAP91, SND1, SNRNP70, SNTB2, SNX1, SNX27, SNX6, SNX7, SOD1, SON, SORD, SORL1, SPTAN1, SPTB, SPTBN1, SPTBN2, SQOR, SRI, SRRM1, SRRM2, SRSF1, SRSF10, SRSF2, SRSF3, SRSF4, SRSF5, SRSF6, SRSF7, SSBP1, STAU2, STIP1, STRAP, STT3A, STXBP1, SUB1, SUCLG2, SUGCT, SUGT1, SUMO1, SUPT5H, SUPV3L1, SYMPK, SYNE1, SYNE2, SYNJ1, SYNRG, TAGLN, TAGLN2, TASOR, TBC1D8B, TGFBI, TGM1, TGM2, TGM3, THBS1, THNSL2, THRAP3, TIA1, TIAL1, TINAG, TKFC, TLN1, TMEM205, TMEM214, TMX3, TNC, TNPO1, TNPO2, TNRC6B, TNS1, TNXB, TOM1L2, TOMM70, TPM1, TPM2, TPM3, TPM4, TPP2, TRA2A, TRA2B, TRAP1, TRIM25, TRIM56, TRIO, TRNAU1AP, TSLIG3A, TSN, TSNAX, TUBB4A, TXLNA, TXLNG, TXN, UAP1, UBA1, UBE3A, UFM1, UGDH, UGT3A2, UMOD, UNC45A, USP14, USP5, VCAN, VCL, VIL1, VPS50, VPS51, VWA8, WDR6, XYLB, YARS1, YBX1, YLPM1, YTHDC1, YTHDC2, YTHDF1, YTHDF2, YWHAB, YWHAE, YWHAH, YWHAQ, YWHAZ, ZC3H11A, ZC3H14, ZC3H7A, ZC3H7B, ZCCHC24, ZRANB2, ZYX, ZZEF1
Column: 41467_2023_37494_MOESM8_ESM.xlsx-Brain_vs_Kidney-Gene_name
Caption: data assuming equal mean signal intensity across samples (Supplementary Fig. 4a and Supplementary Data **5**)  Supplementary Data 5

Genes (881): A1CF, AACS, AADAC, AADAT, AAK1, AASS, ABCD3, ABCE1, ABHD14B, ABR, ACAA2, ACACA, ACACB, ACAD11, ACADM, ACADS, ACADSB, ACADVL, ACIN1, ACLY, ACO1, ACO2, ACOT12, ACOX1, ACSF2, ACSL1, ACSL5, ACSM1, ACSM3, ACSM5, ACSS2, ACTR1A, ADD1, ADD3, ADH1A, ADH5, ADK, AGL, AGO1, AGRN, AGXT2, AHCY, AHCYL1, AHCYL2, AHNAK2, AIFM1, AKAP1, AKAP12, AKAP8, AKAP9, AKR1A1, ALDH1A1, ALDH1L1, ALDH2, ALDH3A2, ALDH4A1, ALDH6A1, ALDH7A1, ALDH8A1, ALDH9A1, ALDOB, ALDOC, AMACR, AMBP, ANK2, ANK3, ANP32A, ANP32B, ANPEP, ANXA1, ANXA2, ANXA4, ANXA6, AP1B1, AP2A1, AP2A2, AP2B1, AP2M1, AP3B1, APEH, APOA1, APOA4, APOE, ARCN1, ARFGEF1, ARFGEF2, ARG1, ARHGAP1, AS3MT, ASCC3, ASL, ASPH, ASS1, ATL3, ATP13A1, ATP1A1, ATP1A2, ATP1A3, ATP1B1, ATP2A2, ATP2B1, ATP6V1A, ATP6V1B2, ATP6V1C1, ATP6V1E1, ATP6V1H, ATXN10, BAG3, BAG6, BCAM, BCAP31, BCL2L13, BCLAF1, BHMT, BICC1, BLTP3B, BLVRB, BPHL, C3, C4B, C9, CA2, CA3, CACNA2D1, CAD, CADPS, CALB1, CALD1, CALM1, CALR, CALU, CAMK2A, CAPZA2, CASR, CAST, CAT, CCAR1, CCDC186, CCDC25, CCDC47, CCS, CD36, CD47, CDC42BPA, CDK5RAP3, CELF1, CELF2, CFDP1, CFL1, CGNL1, CHD4, CHDH, CHERP, CKAP5, CKB, CLIP2, CLTC, CLUH, CMBL, CNBP, CNN2, CNOT4, COBLL1, COL14A1, COL15A1, COL18A1, COL1A2, COL2A1, COL4A3, COL5A3, COL6A1, COL6A2, COL6A3, COL6A5, COL6A6, COL7A1, COPA, COPB1, COPB2, COPE, COPG1, CORO1A, CORO1C, CPEB3, CPEB4, CPN2, CPNE3, CPS1, CPSF2, CPSF6, CPT1A, CPT2, CROT, CRYZ, CSAD, CSRP1, CTH, CTNNA1, CTNND1, CYB5A, CYB5R3, CYFIP1, CYP2E1, CYRIB, DAP3, DARS1, DAZAP1, DBN1, DBT, DCN, DCTN1, DDOST, DDX19A, DDX39A, DDX3Y, DDX42, DES, DICER1, DLAT, DLG1, DMGDH, DNAJA1, DNAJC3, DNM1, DNM1L, DNM2, DOCK1, DPT, DPYS, DPYSL2, DSP, DST, DYNC1H1, DYNC1I2, DYNC1LI1, DYSF, DZIP3, ECHS1, ECI1, ECM1, EDC4, EEF1A1, EEF2, EEFSEC, EFTUD2, EHHADH, EIF2S2, EIF3A, EIF3B, EIF3C, EIF3D, EIF3E, EIF3L, EIF4A1, EIF4ENIF1, EIF4G1, EIF4G3, EIF5, EIF5A, EIF5B, ELAVL2, ELAVL3, ELAVL4, ENPEP, ENTPD5, EPB41, EPB41L1, EPB41L2, EPB41L3, EPHX2, EPPK1, EPRS1, ERAP1, ERLIN2, ESRP1, ESRP2, ETF1, ETFA, ETFB, ETFDH, EXOC4, F2, FABP1, FAH, FAM120A, FAM120C, FARP1, FASN, FASTKD2, FASTKD4, FBL, FBP1, FGA, FGB, FGG, FGGY, FHOD1, FLNB, FMNL1, FMO1, FMO5, FMR1, FN1, FNBP1, FNDC3A, FNDC3B, FRAS1, FREM2, FRYL, FTCD, FTH1, FUBP3, FUS, FYCO1, GAK, GALM, GBE1, GBF1, GCC2, GCDH, GCLC, GCLM, GCN1, GDA, GDI1, GFM2, GIGYF2, GIMAP4, GLG1, GLO1, GLS, GLUD1, GLYAT, GLYCTK, GNAO1, GNMT, GOLGA4, GOLGB1, GPD1, GPT, GRAMD1B, GRHPR, GRIPAP1, GSDMD, GSTM1, GSTP1, GSTZ1, GUCY1B1, GYG1, GYS2, H1-0, H1-5, H2AX, H6PD, HAAO, HABP4, HADH, HADHA, HADHB, HAGH, HAL, HDLBP, HECTD1, HELZ, HELZ2, HGD, HIBCH, HINT1, HIP1, HK1, HMGB1, HMGCS2, HMGN5, HNRNPA1, HNRNPD, HNRNPF, HNRNPH1, HNRNPH3, HNRNPLL, HOOK3, HPD, HPX, HSD11B1, HSD17B11, HSD17B4, HSP90AB1, HSP90B1, HSPA12A, HSPA4L, HSPA5, HSPA9, HSPG2, HSPH1, HTATSF1, HTT, HUWE1, HYKK, HYOU1, IBTK, ICAM1, IDE, IDH1, IDH3A, IDH3B, IFIH1, IGBP1, IGF2BP2, ILF3, IMPA1, INA, INMT, IQGAP2, IQSEC1, IREB2, ISOC1, ITGAV, ITIH1, ITIH2, ITIH4, ITPR1, ITPRID2, IVD, KANK2, KCTD12, KHDRBS1, KHK, KIF13B, KIF1C, KIF21A, KLC4, KMO, KNG1, KTN1, KYNU, LACTB2, LAMA1, LAMA2, LAMB1, LAMB2, LAMP1, LAMP2, LAP3, LARP4, LARP4B, LCP1, LDHA, LDHB, LDHD, LIFR, LIMA1, LMAN1, LMNA, LMNB1, LMNB2, LRPAP1, LRRC59, LRRFIP1, LTBP1, LUM, LYPLA1, MACF1, MAGED1, MAP1A, MAP1B, MAP2, MAP2K1, MAP3K5, MAP4, MAPK1, MAPRE3, MAPT, MARF1, MAT1A, MATR3, MBNL2, MCCC1, ME1, MFAP1, MIA2, MIA3, MINK1, MIOX, MLEC, MMUT, MOV10, MRPL1, MRPL11, MRPL12, MRPL13, MRPL19, MRPL21, MRPL28, MRPL37, MRPL44, MRPS10, MRPS2, MRPS22, MRPS23, MRPS27, MRPS35, MRPS5, MRPS7, MSRA, MTHFD1, MTIF2, MTOR, MTPAP, MVP, MYBBP1A, MYEF2, MYH10, MYH9, MYLK, MYO1C, MYO1D, NACA, NBEA, NCAM1, NCDN, NCEH1, NCKAP1, NDRG1, NDRG2, NDRG3, NDUFS1, NDUFV3, NEFH, NEFL, NEFM, NIBAN1, NISCH, NMI, NOA1, NOVA1, NOVA2, NPEPPS, NPNT, NSF, NSFL1C, NSUN2, NUCKS1, NUCLEOLIN, OASL, OGDH, OPA1, OPLAH, OSBPL8, OTC, OTUB1, OTUD4, OXCT1, P4HB, PA2G4, PABPC1, PACS1, PAFAH1B1, PAH, PAICS, PALM, PAN3, PAPSS2, PARP12, PARP9, PATL1, PCBD1, PCBP1, PCCA, PCCB, PCK1, PDCD11, PDE2A, PDGFRB, PDHA1, PDIA3, PDIA4, PDIA6, PDZK1, PECR, PFKL, PFN1, PIPOX, PKLR, PKM, PKN1, PKN2, PKP1, PLEC, PLP1, PLS1, PLS3, PODXL, POF1B, POLRMT, POR, POSTN, PPA1, PPCS, PPIB, PPL, PPP1R12A, PPP1R7, PPP2R1A, PPP5C, PRDX6, PRELP, PREPL, PRKAR2A, PRKCSH, PRMT1, PRODH, PRPF40A, PRRC2B, PSME1, PSPC1, PTBP1, PTBP2, PTBP3, PTCD1, PTCD2, PTER, PTGR3, PTK2, PTPN23, PTPRA, PUM2, PURA, PURG, PXDN, PYGB, PYGL, PZP, QDPR, QKI, R3HDM1, R3HDM2, RAB10, RAB2A, RAB3GAP1, RAB3GAP2, RABEP1, RACK1, RAI14, RALGAPA1, RANBP2, RAP1GDS1, RB1CC1, RBBP6, RBM15, RBM46, RBM47, RBMS1, RBMS2, RBPMS2, RC3H1, RC3H2, RDX, RGN, RIGI, RIPK1, RLN2, RNF213, RNF214, RNH1, ROCK2, RPL10, RPL12, RPL13, RPL13A, RPL18, RPL18A, RPL19, RPL22, RPL23A, RPL3, RPL34, RPL4, RPL5, RPL7, RPL7A, RPL8, RPL9, RPN1, RPN2, RPS11, RPS12, RPS13, RPS14, RPS15A, RPS2, RPS20, RPS3, RPS4X, RPS5, RPS6, RPS8, RPS9, RPSA, RPUSD4, RRBP1, RTCB, RTN1, RTN3, RTN4, RUFY3, S100A14, SAFB, SARDH, SCARB2, SCP2, SCRN2, SEC14L2, SEC16A, SEC23IP, SEC24D, SEC31A, SEC61A1, SEC63, SECISBP2L, SEPHS2, SEPTIN11, SEPTIN7, SERBP1, SERPINF2, SET, SF3B3, SF3B4, SFN, SHMT1, SHTN1, SIGIRR, SKIC2, SLC12A5, SLC25A13, SLC25A3, SLC25A4, SLC27A2, SLC27A5, SLC37A4, SLC39A7, SLC3A2, SLC4A4, SLIRP, SMARCC2, SMC3, SNAP91, SND1, SNRNP200, SNRNP70, SNX27, SNX7, SOD1, SOD2, SORD, SORL1, SPAG9, SPTAN1, SPTB, SPTBN1, SPTBN2, SQOR, SRP54, SRP68, SRRM1, SRRM2, SRRT, SRSF1, SRSF10, SRSF2, SRSF3, SRSF4, SRSF5, SRSF6, SRSF7, SSBP1, STAB1, STAT1, STAU2, STRAP, STT3A, STXBP1, SUB1, SUCLG2, SUGCT, SUGT1, SUMO1, SUPT5H, SUPT6H, SYMPK, SYNE1, SYNJ1, SYNRG, TARS1, TASOR, TBC1D8B, TDRD7, TECR, TGFBI, TGM1, TGM2, TGM3, THBS1, THNSL2, THRAP3, TIA1, TIAL1, TKFC, TLN1, TLN2, TMEM205, TMEM214, TMX3, TNPO1, TNPO2, TNRC6B, TNXB, TOM1L2, TOMM70, TPR, TRA2A, TRA2B, TRAP1, TRIM25, TRIM28, TRIM56, TRIO, TRIP11, TRNAU1AP, TSLIG3A, TSNAX, TUBB4A, TUT7, TXLNA, TXLNG, TXN, UAP1, UBA1, UBA2, UBE3A, UBR3, UFL1, UFM1, UGDH, UGGT1, UGP2, UGT1A1, UGT3A2, UMOD, UNC45A, UROC1, USP10, USP7, VCAN, VDAC1, VDAC2, VPS35, VPS50, VPS51, VWA5A, VWA8, WDR1, WDR6, XDH, XYLB, YBX1, YTHDC1, YTHDC2, YTHDF1, YTHDF2, YWHAB, YWHAE, YWHAH, YWHAQ, YWHAZ, ZC3H11A, ZC3H14, ZC3H7A, ZC3H7B, ZC3HAV1, ZCCHC24, ZRANB2, ZYX
Column: 41467_2023_37494_MOESM8_ESM.xlsx-Brain_vs_Liver-Gene_name
Caption: data assuming equal mean signal intensity across samples (Supplementary Fig. 4a and Supplementary Data **5**)  Supplementary Data 5

Genes (604): A1CF, AADAC, AADAT, AAK1, AARS1, ABHD14B, ABR, ACAA2, ACACA, ACACB, ACADM, ACAT1, ACLY, ACO2, ACSF2, ACSL1, ACSL5, ACSM1, ACSM3, ACSS1, ACY1, ACY3, ADD1, ADH1A, ADH5, ADK, AGL, AGO1, AGRN, AGXT2, AHCY, AHCYL2, AHNAK, AHNAK2, AK4, AKAP1, AKAP12, AKAP8, AKR1A1, ALDH1A1, ALDH1L1, ALDH2, ALDH3A2, ALDH5A1, ALDH7A1, ALDOB, AMACR, AMBP, ANK3, ANKFY1, ANPEP, ANXA2, ANXA6, API5, APOE, ARG1, ARHGAP1, ARHGDIA, ASL, ATL3, ATP13A1, ATP1A1, ATP1B1, ATP2B1, ATP6V1A, ATP6V1B2, ATP6V1C1, ATP6V1E1, ATP6V1H, BAG3, BCAM, BDH2, BHMT, BICC1, BLVRB, BPNT1, C4B, CA2, CA3, CACNA2D1, CAD, CALB1, CALD1, CALR, CASR, CAVIN1, CCDC186, CCDC25, CCS, CD36, CD47, CDH16, CDK5RAP3, CELF1, CELF2, CGNL1, CHD4, CHDH, CKAP5, CLTB, CLU, CMBL, CNBP, CNDP2, CNN2, CNOT4, COBLL1, COL12A1, COL14A1, COL15A1, COL18A1, COL2A1, COL4A1, COL4A2, COL4A3, COL5A3, COL6A1, COL6A2, COL6A3, COL6A5, COL6A6, COL7A1, CPEB2, CPEB3, CPEB4, CPS1, CPSF2, CRAT, CROT, CRYL1, CRYZ, CSAD, CSDE1, CSRP1, CTH, CUBN, CYB5A, CYB5R3, CYP2E1, CYP4B1, DAB2, DAG1, DAP3, DAZAP1, DBN1, DCN, DDOST, DDX19A, DDX39A, DDX3Y, DES, DHX30, DHX36, DICER1, DMGDH, DMXL1, DNAJC13, DNAJC3, DOCK1, DPEP1, DPT, DPYS, DSP, DST, DYNC1H1, DZIP3, ECM1, EEA1, EEF1G, EHD3, EHD4, EHHADH, EIF4A1, EIF4ENIF1, EIF4G1, EIF5A, ELAVL1, ELAVL4, EMILIN1, ENO3, ENPEP, EPB41L1, EPB41L2, EPB41L3, EPHX2, EPPK1, EPRS1, ERAP1, ERLIN2, ESRP1, ESRP2, ETFDH, EXOC6, EZR, FABP1, FABP4, FAH, FARP1, FASN, FBL, FBLN1, FBN1, FHOD1, FLNA, FMNL1, FMO5, FN1, FNDC3A, FNDC3B, FRAS1, FREM2, FTCD, FUS, G3BP2, GBE1, GGCT, GGT1, GK, GLG1, GLO1, GLS, GLUD1, GLUL, GLYCTK, GNMT, GOT2, GPD1, GPT, GPX3, GRAMD1B, GRHPR, GSDMD, GSN, GSS, GSTM1, GSTP1, GSTZ1, GYG1, GYS2, H1-0, H2AX, H6PD, HAAO, HABP4, HAGH, HAL, HDLBP, HELZ, HELZ2, HINT1, HIP1, HK1, HMGB1, HMGCS2, HMGN5, HPD, HSD11B1, HSP90B1, HSPA5, HSPG2, HYKK, HYOU1, IBTK, ICAM1, IDH1, IDH2, IDH3A, IDH3B, IFIH1, IGBP1, IGF2BP2, INMT, INPPL1, IPO5, IPO7, IQGAP1, IQGAP2, IREB2, ITGA1, ITGA3, ITGAV, ITGB1, ITIH4, ITIH5, ITPR1, KIF13B, KIF5B, KLC4, KMO, KPNA3, KYNU, LAMA1, LAMA2, LAMA4, LAMA5, LAMB1, LAMB2, LAMC1, LARP1, LARP4, LCP1, LDHA, LDHB, LDHD, LMAN1, LRBA, LRP1, LRP2, LRPAP1, LRRC59, LRRFIP1, LRRK2, LTBP1, LYPLA1, MANF, MAPRE3, MAPT, MARF1, MAT1A, MBNL2, MCCC1, MEP1A, MEP1B, MIA3, MIOX, MMRN2, MRPL1, MRPL11, MRPL12, MRPL13, MRPL19, MRPL21, MRPL28, MRPL44, MRPS10, MRPS23, MRPS27, MRPS35, MSI2, MSN, MTPAP, MVP, MYEF2, MYH10, MYH11, MYH14, MYH9, MYL6, MYLK, MYO1C, MYO1D, MYO6, MYOF, NCEH1, NDRG1, NDRG2, NDUFS1, NDUFV1, NDUFV3, NEFL, NEFM, NES, NID1, NID2, NMI, NOA1, NOVA2, NPNT, NUDT19, OASL, OGDH, OLA1, OSBPL8, OTC, OTUD4, OXCT1, P4HB, PA2G4, PACSIN2, PAH, PAIP1, PALM, PAN3, PARP12, PARP9, PATL1, PCBD1, PCBP1, PCBP2, PDGFRB, PDIA3, PDIA4, PDIA6, PDS5B, PDZK1, PECR, PIPOX, PITRM1, PKLR, PKM, PKN2, PKP1, PLS1, PLS3, PLVAP, PODXL, POF1B, POLRMT, POSTN, PPA1, PPA2, PPFIA1, PPIB, PPL, PPP1R12A, PRDX2, PRDX5, PRDX6, PRELP, PREP, PRKAR2A, PRRC2B, PSMA4, PSMA7, PSMD12, PSMD13, PSME1, PSPC1, PTBP1, PTBP2, PTBP3, PTCD1, PTCD2, PTER, PUM2, PURG, PXDN, PYGL, QDPR, QKI, R3HDM1, R3HDM2, RABGAP1L, RACK1, RALGAPA1, RBM46, RBMS1, RBMS2, RBPMS2, RC3H1, RC3H2, RGN, RNF214, RNH1, ROCK2, RPL10, RPL12, RPL13A, RPL18, RPL19, RPL34, RPL4, RPL5, RPL7, RPL7A, RPN1, RPN2, RPS11, RPS12, RPS13, RPS15A, RPS19, RPS4X, RPS5, RPS6, RPS9, RPSA, RPUSD4, RRBP1, RUFY3, S100A14, SAMD9L, SAMM50, SARDH, SCARB2, SCIN, SCP2, SEC14L2, SEC24D, SEC61A1, SEC63, SECISBP2L, SEPHS2, SERBP1, SERPINH1, SF3B4, SFN, SHMT1, SHTN1, SIGIRR, SLC12A1, SLC12A3, SLC22A6, SLC22A8, SLC25A3, SLC25A4, SLC25A5, SLC27A2, SLC27A5, SLC34A1, SLC39A7, SLC3A2, SLC4A4, SLIRP, SMARCC2, SMC3, SND1, SNTB2, SNX1, SNX6, SOD1, SOD2, SORD, SORL1, SPTAN1, SPTBN1, SRI, SRP68, SRSF3, STAB1, STAU2, STT3A, SUGCT, SUMO1, SYMPK, SYNCRIP, SYNE2, TAGLN, TAGLN2, TALDO1, TARS1, TASOR, TECR, TGFBI, TGM1, TGM3, THBS1, THNSL2, TIA1, TIAL1, TINAG, TKFC, TLN2, TMEM205, TMEM214, TNC, TNPO1, TNPO2, TNRC6B, TNS1, TOM1L2, TPM1, TPM2, TPM3, TPM4, TPP2, TRA2A, TRNAU1AP, TSLIG3A, TSN, TSNAX, TUT7, TXLNA, TXLNG, TXN, UFL1, UFM1, UGDH, UGP2, UGT1A1, UGT3A2, UMOD, UNC45A, UROC1, UTRN, VARS1, VCAN, VDAC1, VIL1, VPS13C, VPS50, VWA8, WDR6, XDH, YTHDC2, YTHDF1, YTHDF2, ZC3H11A, ZC3H14, ZC3H7A, ZC3H7B, ZC3HAV1, ZCCHC24, ZYX
Column: 41467_2023_37494_MOESM8_ESM.xlsx-Liver_vs_Kidney-Gene_name
Caption: data assuming equal mean signal intensity across samples (Supplementary Fig. 4a and Supplementary Data **5**)  Supplementary Data 5

Genes (962): AACS, AADAC, AAMP, AARS1, AASS, ABAT, ABCD3, ABCF3, ABHD14B, ACAA2, ACACA, ACACB, ACAD9, ACADL, ACADM, ACADS, ACADSB, ACADVL, ACAT1, ACAT2, ACIN1, ACLY, ACO1, ACO2, ACOT12, ACOX1, ACSF2, ACSL1, ACSL5, ACSM1, ACSM3, ACSM5, ACSS1, ACSS2, ACTA2, ACTN1, ACTN4, ACTR1A, ACTR2, ACY3, ADD1, ADD3, ADH5, ADK, ADSL, AFG3L2, AGL, AGRN, AGXT2, AHCY, AHCYL1, AHCYL2, AHNAK, AHNAK2, AHSA1, AIFM1, AK4, AKAP12, AKAP8, AKAP9, AKR1A1, AKR1C4, ALDH1A1, ALDH1L1, ALDH2, ALDH3A2, ALDH4A1, ALDH5A1, ALDH6A1, ALDH7A1, ALDH8A1, ALDH9A1, ALDOB, ALDOC, ALYREF, AMACR, ANK2, ANK3, ANKFY1, ANKRD17, ANPEP, AP1B1, AP2B1, AP3B1, APEH, API5, APMAP, APOA1, APOA4, APOE, AQR, ARCN1, ARF3, ARF4, ARFGEF1, ARFGEF2, ARG1, ARHGEF1, ARHGEF12, ARPC2, ARPC4, AS3MT, ASCC3, ASPH, ASS1, ATP13A1, ATP1A1, ATP1A2, ATP1A3, ATP2A2, ATP5F1A, ATP5F1B, ATP5F1C, ATP5PB, ATP5PD, ATP6V1A, ATP6V1B2, ATP6V1C1, ATP6V1E1, ATP6V1H, ATXN10, ATXN2, ATXN2L, BAG3, BAG6, BCAP31, BCL2L13, BCLAF1, BDH2, BHMT, BIRC6, BKGD, BLMH, BLVRA, BLVRB, BPHL, BRAP, C9, CA2, CA3, CAD, CALB1, CALD1, CALM1, CAPZB, CAST, CAT, CAVIN1, CAVIN2, CCAR2, CCDC25, CCDC9, CCS, CCT2, CCT3, CCT4, CCT5, CCT7, CDC42BPB, CDK5RAP3, CERT1, CES1, CES3, CFDP1, CHDH, CHERP, CKAP4, CLIP1, CLIP2, CLMN, CLU, CLUH, CNBP, CNDP2, CNN2, CNOT1, CNOT12, CNOT4, COL12A1, COL14A1, COL6A1, COL6A2, COL6A3, COL6A5, COL6A6, COPA, COPB1, COPB2, COPG1, COPG2, COPS2, COX5A, CPEB2, CPN2, CPS1, CPSF6, CROT, CRYL1, CRYZ, CSAD, CSDE1, CSE1L, CSPG4, CSRP1, CTH, CTNNB1, CUL1, CUL2, CUL5, CYB5A, CYB5R3, CYC1, CYP2C8, CYP2E1, CYP2F1, CYP4B1, DAB2, DAG1, DAP3, DARS1, DBN1, DBT, DCN, DDB1, DDOST, DDX1, DDX17, DDX39A, DDX39B, DDX5, DDX6, DGLUCY, DHX15, DHX29, DHX30, DHX36, DHX9, DICER1, DIS3L2, DLAT, DLD, DLG1, DLST, DMGDH, DNAJA1, DNAJC13, DNAJC3, DNM1, DNM1L, DNM2, DPEP1, DPT, DPYS, DPYSL2, DST, DYNC1H1, DZIP3, ECHS1, ECI1, ECM1, ECPAS, EDC4, EEA1, EEF1A1, EEF1D, EEF1G, EEF2, EEFSEC, EFL1, EFTUD2, EHHADH, EIF2B5, EIF2S1, EIF3A, EIF3B, EIF3D, EIF3E, EIF3F, EIF3G, EIF3H, EIF3I, EIF3J, EIF3L, EIF4A1, EIF4A2, EIF4A3, EIF4B, EIF4ENIF1, EIF4G2, EIF4G3, EIF5, EIF5B, EMILIN1, ENO1, ENO3, ENPEP, ENTPD5, EPB41, EPB41L1, EPHX2, EPRS1, ERAP1, ESYT1, ETF1, ETFA, ETFB, ETFDH, EXOC3, EXOC4, EXOC8, F2, FAF1, FAH, FARSA, FARSB, FASN, FASTKD2, FASTKD4, FASTKD5, FBL, FBP1, FH, FKBP15, FKBP4, FLNA, FLNB, FMO1, FMO5, FMR1, FN1, FNDC3B, FRAS1, FREM2, FTCD, FTH1, FTL, FUS, FXR2, GAK, GALM, GAPDH, GAPVD1, GBE1, GBF1, GCC2, GCDH, GCLC, GCLM, GCN1, GDA, GDI1, GDI2, GEMIN5, GFM1, GFM2, GFPT1, GIGYF2, GLG1, GLO1, GLOD4, GLS, GLUD1, GLUL, GLYAT, GLYCTK, GMPS, GNMT, GOLGA3, GOLGA4, GOLGB1, GOT1, GOT2, GPD1, GPHN, GPI, GPT, GRIPAP1, GRSF1, GSDMD, GSPT1, GSR, GSS, GSTZ1, GTPBP1, GUCY1B1, GUF1, GYG1, GYS2, H2AX, H4C3, H6PD, HAAO, HABP4, HADH, HADHA, HADHB, HAGH, HAL, HARS1, HBB, HBS1L, HDAC6, HECTD1, HELZ, HELZ2, HGD, HINT1, HK1, HLA-A, HMGB1, HMGCS2, HMGN5, HNRNPA2B1, HNRNPAB, HNRNPD, HNRNPK, HNRNPM, HNRNPU, HNRNPUL1, HPD, HSD11B1, HSD17B11, HSD17B4, HSDL2, HSP90AB1, HSP90B1, HSPA12A, HSPA4, HSPA4L, HSPA5, HSPA8, HSPA9, HSPD1, HSPG2, HSPH1, HTATSF1, HTT, HUWE1, HYKK, HYOU1, IARS1, IARS2, IDE, IDH1, IDH2, IDH3A, IFIH1, ILF2, IMMT, IMPA1, INPPL1, IPO7, IPO9, IQGAP1, IQGAP2, IQSEC1, IREB2, ITGA1, ITGA3, ITIH1, ITIH2, ITIH4, ITIH5, ITPRID2, KANK2, KARS1, KCTD12, KHDRBS1, KIF13B, KIF1C, KIF21A, KIF5B, KLC4, KNG1, KPNA3, KPNB1, KTN1, KYNU, LACTB2, LAMA1, LAMA2, LAMA4, LAMC1, LAP3, LARP1, LARP4, LARP4B, LARS1, LCP1, LDHA, LDHB, LDHD, LIFR, LIMA1, LONP1, LRBA, LRP1, LRPAP1, LRPPRC, LRRC59, LRRK2, LSM12, LTA4H, LUM, LYPLA1, MACF1, MANF, MAPRE3, MARF1, MAT1A, MATR3, MCCC1, MCCC2, MDH1, MDH2, ME1, MFAP1, MFN2, MIA3, MKRN2, MLEC, MMRN2, MMUT, MON2, MOV10, MRPL1, MRPL11, MRPL12, MRPL13, MRPL19, MRPL21, MRPL28, MRPL3, MRPL37, MRPL44, MRPL45, MRPS10, MRPS2, MRPS22, MRPS23, MRPS27, MRPS30, MRPS31, MRPS35, MRPS5, MRPS9, MSRA, MTDH, MTHFD1, MTIF2, MTOR, MTPAP, MVP, MYBBP1A, MYEF2, MYH10, MYH11, MYH14, MYH9, MYL6, MYLK, MYO18A, MYO1D, MYO6, NAA15, NACA, NARS1, NCAM1, NCDN, NCEH1, NDUFS1, NDUFV1, NDUFV2, NDUFV3, NEDD4, NES, NFS1, NHLRC2, NID1, NID2, NISCH, NME1-NME2, NMI, NMT1, NOA1, NPEPPS, NPM1, NPNT, NRDC, NSF, NSUN2, NUCKS1, NUCLEOLIN, NUFIP2, NUMA1, OASL, OGDH, OLA1, OPA1, OPLAH, OTC, OTUD4, OXCT1, P4HB, PA2G4, PAH, PAICS, PAIP1, PAN3, PAPSS2, PARP9, PATL1, PBLD, PC, PCBD1, PCCA, PCCB, PCK1, PDCD11, PDE2A, PDGFRB, PDHA1, PDIA3, PDIA4, PDIA6, PDXK, PDZK1, PEBP1, PFKL, PGD, PGK1, PGM1, PGM3, PIPOX, PITPNB, PITRM1, PKLR, PKM, PLEC, PLS1, PLS3, PLVAP, PLXNB2, PNPT1, POLR2A, POLR2B, POR, POSTN, PPA1, PPA2, PPCS, PPIA, PPL, PPP1R21, PPP1R7, PPP3CB, PPP5C, PRDX2, PRDX3, PRDX5, PRDX6, PRELP, PREP, PREPL, PRKAR2A, PRPF19, PRPF40A, PRPF8, PRRC2A, PRRC2B, PRRC2C, PSMA3, PSMA4, PSMA6, PSMC1, PSMC2, PSMC5, PSMD1, PSMD11, PSMD12, PSMD13, PSMD2, PSMD5, PTBP1, PTCD2, PTCD3, PTER, PTGR3, PTPRA, PUF60, PUM1, PUM2, PYGB, PYGL, QDPR, QKI, R3HDM2, RAB11B, RAB2A, RAB3GAP1, RAB3GAP2, RABGAP1, RABGAP1L, RAI14, RALY, RAN, RANGAP1, RAP1GDS1, RARS1, RARS2, RB1CC1, RBBP6, RBM17, RBM25, RBM26, RBM8A, RGN, RIGI, RIPK1, RNF213, RNF214, ROCK2, RPL10, RPL13, RPL18, RPL19, RPL23A, RPL3, RPL34, RPL4, RPL5, RPL7, RPL7A, RPL8, RPL9, RPLP0, RPN1, RPN2, RPS11, RPS12, RPS13, RPS14, RPS15A, RPS18, RPS19, RPS2, RPS20, RPS3, RPS5, RPS6, RPS7, RPSA, RPUSD4, RTCB, RTRAF, RUVBL2, S100A14, SAMD9L, SAMM50, SARDH, SBDS, SCP2, SCRN2, SDHA, SEC16A, SEC23IP, SEC24C, SEC24D, SEC61A1, SEC63, SECISBP2L, SEPHS2, SEPTIN11, SEPTIN9, SERPINA1, SERPINA3, SERPINH1, SF3A1, SF3A3, SF3B1, SF3B2, SF3B3, SF3B4, SFN, SHFL, SHMT1, SHTN1, SKIC2, SKIC3, SLC12A1, SLC12A3, SLC22A6, SLC22A8, SLC25A3, SLC34A1, SLC37A4, SLC39A7, SLC3A2, SLIRP, SMARCC2, SMC1A, SMC3, SMG1, SND1, SNRNP200, SNRNP70, SNTB2, SNX2, SNX27, SNX7, SOD1, SOD2, SON, SORD, SORL1, SPTAN1, SPTB, SPTBN1, SPTBN2, SRP54, SRP68, SRRM1, SRRT, SRSF1, SRSF10, SRSF4, SRSF5, SRSF6, SSB, SSBP1, ST13, STAB1, STRAP, STRBP, STT3A, STXBP1, SUB1, SUCLA2, SUCLG1, SUCLG2, SUGCT, SUGT1, SUMO1, SUPT16H, SUPT5H, SUPT6H, SUPV3L1, SYNE1, SYNE2, SYNJ1, SYNRG, TAGLN, TAGLN2, TALDO1, TARDBP, TARS1, TBC1D9B, TBCD, TCP1, TDRD3, TDRD7, TFAM, TFG, TGFBI, THBS1, THNSL2, THOC1, THRAP3, TIPRL, TKFC, TKT, TLN2, TMEM205, TMX3, TNC, TNRC6B, TNS1, TOMM70, TOP3B, TPI1, TPP2, TPR, TRA2A, TRA2B, TRAP1, TRAPPC8, TRIM25, TRIM28, TRIM56, TRIP11, TRNAU1AP, TSN, TSNAX, TUBA1B, TUBB4A, TUT7, TXN, TXNRD1, UBA1, UBA2, UBE3A, UBR4, UFL1, UFM1, UGDH, UGP2, UGT1A1, UGT1A6, UGT2B10, UGT2B28, UPF1, UPF2, UQCRC2, UROC1, USO1, USP10, USP15, USP19, USP24, USP47, USP5, USP7, USP9X, UTRN, VAPA, VARS1, VCAN, VCP, VPS13C, VPS13D, VPS35, VPS50, VPS51, VPS53, VPS8, VWA5A, VWA8, VWF, WDR1, WDR6, XPNPEP1, XPO1, XRN1, XYLB, YARS1, YBX1, YLPM1, YTHDC2, YWHAB, YWHAE, YWHAH, YWHAQ, YWHAZ, ZC3H14, ZC3H7A, ZC3H7B, ZC3HAV1, ZCCHC24, ZMPSTE24, ZNFX1, ZRANB2, ZZEF1
Column: 41467_2023_37494_MOESM4_ESM.xlsx-organ_RBPs_in_published_reports-Gene_name_Hs
Caption: of the brain, kidney, and liver from adult C57BL6/J mice. b RT-qPCR analysis of **1**  Supplementary Data 1

Paper: PMC10097726 (part 1 of 2)
